Paper: PMC5597608 (part 4 of 6)
Source: Rummagene, which extracts columns of genes from supplementary tables. Genes are given as human symbols even where the study used another organism, and not in the table's order.

Column: 41598_2017_10675_MOESM4_ESM.xlsx-Table_S5-Unnamed_30
Caption: genes, motor disease (162 genes), and brain malignancy (1,188 genes) (Fig. 10, Supplement B: **S10A,B**)  Supplement B Part 2
Genes (1388): A2M AADACL3 AADAT ABAT ABCA4 ABCA8 ABCB1 ABCG2 ABHD3 ABLIM1 ABLIM2 ABTB3 ACAN ACOX2 ACSS1 ACTA1 ACTC1 ACTR3C ACVR1C ADAM21 ADAM22 ADAMTS10 ADAMTS14 ADAMTS4 ADAMTS9 ADAMTSL1 ADAMTSL4 ADAP2 ADCY1 ADCY3 ADGRA2 ADGRA3 ADGRF5 ADGRL2 ADGRL3 ADIRF ADM2 ADORA2A ADRA1D ADRA2C AFAP1L2 AGPAT5 AGT AIF1L AJAP1 AKAP1 AKR1B10 AKR1C1 ALDH1A3 ALDH2 ALOX12 ANGPTL2 ANGPTL4 ANK1 ANK3 ANKEF1 ANKLE1 ANKRD13B ANKRD18B ANKRD36 ANP32A ANP32B AOX1 AP3B2 APCDD1L APLN APOBEC3B APOBEC3F APOBEC3G APOE APOL1 APOL3 AR AREG ARFGEF3 ARG2 ARHGAP20 ARHGAP6 ARHGDIB ARHGEF16 ARHGEF26 ARHGEF3 ARL4A ARLN ARNT2 ARSI AS3MT ASF1B ASNS ASRGL1 ATAD2 ATF3 ATG9B ATP13A2 ATP1B1 ATP1B2 ATP2A3 ATP5MG ATP6V1G2 ATP8A1 ATXN2L B3GNT4 B3GNT5 B4GALNT1 BAIAP2L2 BARD1 BATF3 BCL2 BCL2L11 BEGAIN BEND3 BHLHE40 BHMT BIRC3 BIRC5 BLTP3A BMAL2 BMP4 BMP6 BMPER BMPR1B BORCS8 BRCA1 BRCA2 BRI3BP BRME1 BRSK2 BSN BST2 BTG1 BTG3 C11orf87 C11orf96 C17orf58 C1QL1 C1QL2 C1QTNF1 C1QTNF2 C1QTNF6 C1R C1orf21 C1orf54 C20orf203 C2CD4C C2orf72 C5 CA13 CAB39L CABLES1 CACHD1 CACNB4 CADM4 CALCRL CAMK1D CAMK1G CAMK4 CAPS CAPS2 CARD9 CARHSP1 CASKIN1 CASP2 CATSPER1 CBLB CBX2 CCDC102B CCDC138 CCDC14 CCDC171 CCDC196 CCDC62 CCDC74B CCL11 CCL2 CCL20 CCL26 CCL28 CCL4 CCL5 CCND2 CCNE1 CCNE2 CCRL2 CD177 CD209 CD274 CD4 CD82 CD83 CDC20 CDC25A CDC42EP5 CDC6 CDC7 CDCA7 CDH2 CDH24 CDHR1 CDK14 CDK15 CDK2 CDKN2B CDKN3 CDT1 CDX1 CEACAM19 CEBPG CELSR1 CENPK CENPU CENPV CEP15 CERS1 CFAP20DC CFAP418 CFAP44 CGAS CH25H CHAC1 CHAC2 CHAF1B CHAT CHDH CHRNA5 CHRNA7 CHST10 CHST15 CIAO2A CISH CITED4 CKB CLCN5 CLDN11 CLEC12B CLEC3B CLMB CLMN CLMP CLN6 CLSPN CLU CMKLR1 CNGA3 CNIH2 CNKSR3 CNN2 COCH COL14A1 COL22A1 COL25A1 COL2A1 COL4A4 COL6A3 COLEC12 COLQ COMMD3-BMI1 COX20 COX6C COX7A2 CPA4 CRACR2B CRCT1 CREB5 CRIPT CRISPLD2 CRLF1 CSGALNACT1 CSH1 CSPG5 CST2 CT55 CTF1 CTH CTSV CX3CL1 CXCL1 CXCL16 CXCL5 CXCL6 CXCL8 CYP1B1 CYP26B1 CYP27B1 CYP4A11 CYRIA CYS1 CYTIP CYYR1 DAAM2 DACT1 DAPK1 DAW1 DBF4 DCDC2 DCLRE1B DCSTAMP DCTPP1 DCUN1D5 DDN DEFB109B DEFB129 DEK DEMA1 DENND2A DENND2D DERL3 DGKB DGKH DGKI DHRS13 DHRS3 DIO2 DIPK2A DKK2 DLGAP1 DLGAP5 DLX1 DMC1 DMPK DNAH14 DNAH8 DNAJC9 DNASE1L1 DOLK DONSON DPY19L2 DRC11L DSCC1 DSN1 DTL DUOX2 E2F1 E2F7 EAF2 ECM2 ECSCR EDN1 EDNRB EEPD1 EFEMP1 EFNA5 EGF EGR1 EGR2 EGR3 EGR4 EID1 EIF4B EIF4EBP1 ELANE ELAPOR2 ELOVL2 ELOVL5 ELOVL7 EMILIN2 EMP2 ENC1 ENO2 ENO3 ENSA ENTREP2 EPCAM EPHA5 EPHB6 EPHX1 EPHX4 EPOP ERAP1 EREG ERG ERI2 ERMN ERRFI1 ESAM ESM1 ESPNL ETS2 EVA1B EVA1C EXO5 EXOSC8 EXPH5 EXTL1 EZH2 EZR F2R F2RL1 F2RL2 F3 FAAP24 FABP4 FABP5 FAM111B FAM117A FAM117B FAM131B FAM13C FAM161A FAM184A FAM221A FAM241A FAM47E FAM53A FAM81A FANCA FANCG FANCL FAXC FAXDC2 FBLL1 FBLN7 FBXO5 FBXO6 FBXO9 FBXW10B FERMT1 FGFBP3 FGFR3 FKBP5 FLRT2 FLT1 FLT4 FNDC1 FOS FOXA1 FOXD2 FOXK2 FOXM1 FOXO1 FOXQ1 FRMD3 FRMD4B FRRS1L FXR1 FZD2 FZD3 FZD4 FZD5 FZD8 FZD9 G0S2 GAL GALNT16 GALNT18 GALNT8 GAP43 GATA6 GBP1 GBP4 GCH1 GCNT4 GDF1 GDF6 GFPT2 GGCT GGT5 GJA5 GJB5 GJC1 GK GLI1 GLIS1 GLT8D2 GLYATL2 GLYCTK GMNN GNAO1 GNG7 GPC6 GPR137C GPR150 GPR15LG GPR160 GPR161 GPR162 GPR3 GPR68 GPRC5B GPRIN1 GPSM3 GPT2 GPX1 GRB10 GRIN2A GRM2 GTF3C6 GUCY1A2 GUCY1B1 GXYLT2 H2AC6 H2AZ2 H3C1 H3C10 H3C3 H3C4 HAPLN3 HAS3 HBG1 HBG2 HCN3 HDAC5 HEBP1 HELLS HENMT1 HEPH HERC5 HES4 HES6 HEY2 HEYL HHEX HHIP HINT3 HIVEP3 HLA-A HLA-B HLA-C HMCN1 HMGN5 HMOX1 HNRNPAB HOMER1 HOPX HPDL HPSE HRCT1 HRH1 HS3ST1 HSD17B6 HSD3B1 HSPA1L HSPB6 HSPB8 HTRA3 ICAM1 ICOSLG ID2 IFI27 IFI44L IFITM2 IFITM3 IFNAR2 IGBP1 IGFBP1 IGFBP3 IGFBP5 IGFN1 IGLON5 IGSF10 IGSF3 IGSF9B IL11 IL12RB2 IL17D IL17RB IL17RD IL17RE IL21R IL27RA IL34 IL6 IL6R IL7R IMPA2 INHBE INSR IQCB1 IQSEC2 IQSEC3 IRAK3 IRAK4 IRF2BPL IRF9 IRX3 IRX5 ISG20 ISM2 ISOC1 ITGA1 ITGA10 ITGA2 ITGA2B ITGA6 ITGA7 ITGB1BP2 ITIH3 ITPR3 ITPRIP ITPRIPL1 IVNS1ABP JAK3 JAM2 JDP2 JPT1 KALRN KCNA1 KCNC4 KCNG1 KCNJ2 KCNK15 KCNK2 KCNQ5 KCNT2 KCTD12 KCTD14 KCTD16 KHK KIAA0040 KIF1A KIF20A KIF2C KIF5C KISS1 KISS1R KITLG KLF10 KLF11 KLF4 KLF5 KLHL13 KLHL23 KLHL30 KLHL41 KLHL42 KLRK1 KMO KREMEN1 KREMEN2 KRT14 KRT15 KRT16 KRT18 KRT9 KRTAP1-5 KRTAP2-3 KRTAP4-9 L2HGDH LACC1 LAIR1 LAMA1 LAMC2 LASP1NB LCP1 LDAF1 LDB3 LDHD LEF1 LEP LHFPL2 LIN7B LMNB1 LMNTD1 LMO4 LOX LOXL4 LRAT LRATD2 LRFN4 LRP11 LRP4 LRP8 LRRC17 LRRC8B LRRC8C LRRCC1 LRRN3 LRRN4 LTBP1 LXN LY6G5B LY6K LYPD5 LYPD6 LYPD6B LYRM9 LYZL1 LYZL2 LZIC MAF MALL MAMDC4 MAN1C1 MANEAL MAOA MAP2 MAP2K3 MAP3K8 MARCKSL1 MARK1 MASP1 MBNL3 MBOAT1 MCM10 MCM2 MCM3 MCM4 MCM6 MCM7 MCUB MEDAG MEIG1 MELTF MEOX1 MEOX2 MEST MEX3B MFAP5 MGAT3 MIMS1 MISP MKX MMD MME MMP1 MMP11 MMP19 MMP2 MMRN2 MOCOS MPP4 MRPL47 MRPL53 MS4A4A MSH2 MSH6 MSR1 MSTN MT1E MT1F MT3 MTAP MTHFD2 MTURN MX1 MXRA5 MXRA8 MYB MYBL1 MYBL2 MYH11 MYH2 MYLIP MYLK MYO18A MYO19 MYOM1 MYRF N4BP2L1 N4BP3 NAALADL1 NALF1 NAMPT NANOGP8 NAP1L3 NASP NAV2 NCOA7 NCR3LG1 NDP NDRG1 NDRG4 NDUFA1 NDUFAF1 NDUFAF4 NDUFB4 NDUFB6 NDUFS5 NEB NECAB1 NECTIN1 NEDD8 NEK10 NEMP1 NEMP2 NETO2 NFATC1 NFATC2 NFIB NFIL3 NFKB1 NFKBIA NHEJ1 NHSL1 NHSL3 NIBAN1 NKX3-1 NLRP1 NLRP10 NOD1 NOD2 NOP56 NOS2 NPAS4 NPAT NPC2 NPIPA1 NPIPA2 NPIPB15 NPIPB3 NPIPB4 NPTX2 NQO1 NR1D1 NR2C2AP NR3C2 NR4A1 NR4A2 NR5A2 NRCAM NRG2 NRGN NRP2 NRXN2 NT5C3A NT5M NTN1 NTNG1 NTRK3 NUDCD2 NUDT8 NUP210 NXT1 NYAP1 OAS2 OAS3 OASL OGFRL1 OIP5 OLFM1 OLFML1 OLFML2A OLFML2B OLFML3 OLR1 OPCML OPN1LW OR10H5 OR13H1 OR2L8 OR2T27 OR2W3 OR4L1 OR4M2 OR4N4 OR51C1 OR5H14 OR5J2 OR5M8 OR7D4 ORC1 OSBPL6 OSR1 OTC OTULINL OXT P2RX5 P2RX7 P2RY8 P4HA3 PABIR1 PABPC4L PADI2 PAICS PALM2AKAP2 PAMR1 PAQR4 PARD6A PARM1 PASK PBX1 PCBP3 PCDHB9 PCK2 PCLAF PCNA PCOLCE PCOLCE2 PCSK9 PDE4B PDE4C PDE4D PDE7A PDE8A PDF PDK4 PDLIM3 PDXP PEAR1 PEG10 PER3 PEX11G PEX39 PGF PGLYRP2 PGM5 PHGDH PIEZO2 PIGW PIK3IP1 PIK3R3 PIM1 PIMREG PIPOX PITPNC1 PITX1 PKIA PKLR PKMYT1 PKP1 PLA2G10 PLAAT4 PLAC9 PLAT PLCE1 PLCH2 PLCL1 PLEKHB1 PLG PLK1 PLPP7 PLSCR4 PLXNA2 PLXNA4 PMAIP1 PMP22 PNP PODNL1 POLA1 POLD3 POLD4 POLE POLE2 POPDC1 POSTN POTEI POU6F1 PPARG PPAT PPM1E PPM1H PPP1R14C PPP2R2B PRC1 PRELP PREX1 PRG4 PRIM1 PROCA1 PROCR PROSER2 PRPS2 PRR16 PRR19 PRR32 PRRG4 PRRT1 PSAT1 PSCA PSG1 PSIP1 PSMB6 PSMC3IP PSMG1 PSPH PTCH1 PTGDR2 PTGER3 PTGIR PTGS2 PTHLH PTPN3 PTPRB PTPRO PTTG1 PTTG2 PURG PXMP2 PYGM PYGO1 PYROXD2 RAB15 RAB27A RAB27B RAB30 RAB37 RAB4B RABGEF1 RAC2 RACGAP1 RAD51 RAD9B RADIL RAG1 RAMP1 RAPGEF5 RAPH1 RASA4 RASA4B RASD1 RASD2 RASGRP1 RASGRP2 RASGRP3 RASL11B RBAK RBBP8 RBM14-RBM4 RBM8A RCAN2 RDH10 RDH5 RELB RELL1 RERG RETREG1 RFC2 RFC4 RFLNA RFX2 RFXAP RGN RGS14 RGS16 RGS2 RGS5 RGS7BP RHEBL1 RHOU RIBC2 RIMS2 RIN2 RIPOR2 RIPOR3 RMI1 RMI2 RNF138 RNF144A RNF157 RNF185 RNF19B ROCK1 ROR1 RORA RPL10L RPL22 RPL22L1 RPL41 RPP25 RPS12 RPS13 RPS25 RPS28 RPS6KA5 RPS6KL1 RPSA2 RRAGD RRM2 RTL9 RUNDC3B RUNX1 RUNX3 RXFP1 S100A10 S100A4 S100A9 S1PR3 SAC3D1 SAMD1 SAMD5 SAPCD2 SATB1 SCARA3 SCG2 SCLY SCN11A SCUBE2 SCUBE3 SDAD1 SDC4 SDF2L1 SEC11C SEC14L4 SEC16B SEL1L3 SELENBP1 SELENOP SELPLG SEMA6A SEMA6D SEMA7A SERPINA9 SERPINB2 SERPINB7 SERPINE2 SERPING1 SERTAD4 SESN2 SETBP1 SFI1 SFR1 SGCD SH2D2A SH2D4A SH3PXD2B SH3RF2 SH3TC2 SHANK1 SHISA2 SHROOM2 SIAH1 SIDT1 SIGLEC15 SIK1 SIT1 SKA2 SLBP SLC16A1 SLC16A6 SLC1A4 SLC1A5 SLC20A1 SLC25A15 SLC25A19 SLC25A29 SLC25A35 SLC2A12 SLC2A4 SLC30A1 SLC31A2 SLC37A1 SLC38A1 SLC38A11 SLC39A8 SLC3A2 SLC40A1 SLC43A1 SLC43A3 SLC44A1 SLC47A1 SLC6A15 SLC6A17 SLC6A9 SLC7A11 SLC7A2 SLC7A5 SLC9B1 SLCO2A1 SLCO4A1 SLFN11 SLFN13 SLIT2 SMAD6 SMAD9 SMOC1 SNCA SNCG SOD2 SORBS1 SOX13 SOX4 SP4 SPAG1 SPATA13 SPDYA SPINT1 SPIRE2 SPNS2 SPRED3 SPTBN2 SPTBN5 SRP19 SRRD SRSF12 SSX2IP ST6GAL1 ST6GAL2 ST6GALNAC2 ST6GALNAC5 ST8SIA1 STAT5A STEAP1 STEAP1B STING1 STK26 STK38L STMN3 STON1-GTF2A1L STRA6 STRIP2 STUM STX11 STXBP6 SULF1 SULT1A1 SULT1A4 SUMO3 SUSD2 SVEP1 SYBU SYNE2 SYNPO SYTL3 SYTL5 TAF4B TAS2R20 TAX1BP3 TBX19 TBXA2R TCEA3 TCEAL6 TCEAL8 TCF19 TCIM TCP11L2 TEK TENM2 TENM3 TENM4 TENT5B TEX15 TFAP2A TFAP4 TFPI2 TFR2 TFRC TGFB1 TGFB3 TGFBR3L TGIF1 TGIF2 TGM2 THBD THEMIS THEMIS2 THRB TIFA TIMM8A TIMM9 TIMP3 TIPIN TIRAP TK1 TLCD1 TLCD3A TLE2 TLL2 TLR9 TM4SF1 TM4SF4 TMC4 TMC6 TMEM100 TMEM119 TMEM130 TMEM132B TMEM140 TMEM150A TMEM151A TMEM200B TMEM201 TMEM210 TMEM217 TMEM221 TMEM229B TMEM40 TMEM42 TMEM52B TMEM62 TMEM88 TMPO TMT1A TMT1B TMTC1 TMTC2 TMTC4 TNC TNFAIP3 TNFAIP6 TNFAIP8 TNFRSF11B TNFRSF19 TNFRSF1B TNFRSF21 TNFRSF6B TNFSF15 TNFSF9 TNS2 TP73 TPD52 TPPP TRABD2A TRAF1 TREH TREX1 TRIB1 TRIB3 TRIM47 TRIM51 TRIP6 TRMT9B TROAP TRPA1 TRPV2 TRPV4 TSLP TSPAN1 TSPAN2 TSPYL1 TTC39C TUBA3C TUBA3D TUBA4A TUBA8 TUBB1 TUBB2B TUBB4A TXNIP TXNRD1 TYMS TYRO3 UACA UBE2Q2 UBXN2B UGT2B7 ULBP1 UNC5C UPP1 UQCC3 UQCRH USH1C USP1 USP28 USP37 USP9Y VASH1 VASH2 VCAM1 VCAN VGF VLDLR VRK2 VSIG10 VTN VWC2L WBP1 WDHD1 WDR17 WDR76 WFDC1 WNK1 WNT9A XIAP XYLB XYLT1 YPEL1 ZBED8 ZC3H12C ZCWPW1 ZDHHC14 ZFHX2 ZFPM2 ZNF182 ZNF214 ZNF257 ZNF267 ZNF283 ZNF296 ZNF32 ZNF365 ZNF367 ZNF385A ZNF468 ZNF488 ZNF587 ZNF664 ZNF671 ZNF703 ZNF705A ZNF724 ZNF732 ZNF814 ZNF831 ZNF90 ZNG1F ZNRF2 ZNRF3 ZSCAN30 ZSCAN5B

Column: 41598_2017_10675_MOESM4_ESM.xlsx-Table_S6-Table_S6_Protein-Protein_Interactions_as_determined_by_STRING_database_in_L-NSC_and_S-NSC
Caption: genes, motor disease (162 genes), and brain malignancy (1,188 genes) (Fig. 10, Supplement B: **S10A,B**)  Supplement B Part 2
Genes (17): ABCA4 ALOX12 COL2A1 ERAP1 FOXQ1 HLA-A HLA-B HLA-C IRAK4 NFKB1 NLRP1 NOD2 P2RX7 TGFB1 TIRAP TLR9 TREX1

Column: 41598_2017_10675_MOESM4_ESM.xlsx-Table_S6-Unnamed_5
Caption: genes, motor disease (162 genes), and brain malignancy (1,188 genes) (Fig. 10, Supplement B: **S10A,B**)  Supplement B Part 2
Genes (20): ABCA4 ALOX12 CLU COL2A1 ERAP1 FOXQ1 HLA-A HLA-B HLA-C IRAK4 NFKB1 NLRP1 NOD2 OXT P2RX7 PGLYRP2 TGFB1 TIRAP TLR9 TREX1

Column: 41598_2017_10675_MOESM4_ESM.xlsx-Table_S6-Unnamed_10
Caption: genes, motor disease (162 genes), and brain malignancy (1,188 genes) (Fig. 10, Supplement B: **S10A,B**)  Supplement B Part 2
Genes (60): ABCA4 ABTB3 ADGRF5 ALOX12 ATXN2L CD177 CLU COL2A1 CYP4A11 DEFB129 DNAH14 EPCAM ERAP1 FBXW10 FOXQ1 GABRE GLYATL2 HBG1 HBG2 HLA-A HLA-B HLA-C HSD3B1 IGSF9B IRAK4 KLRK1 MEIG1 MMP1 NANOGP8 NFKB1 NLRP1 NOD2 NPC2 OPN1LW OR2L8 OR2T7 OR4L1 OR4M2 OR5H14 OR5J2 OR7D4 OTC OXT P2RX7 PGLYRP2 PLA2G10 PODNL1 PSPH ROCK1 SDAD1 SIT1 SLC9B1 TGFB1 TIRAP TLR9 TREX1 TRIM51 UGT2B7 VWC2L ZNF814

Column: 41598_2017_10675_MOESM4_ESM.xlsx-Table_S6-Unnamed_15
Caption: genes, motor disease (162 genes), and brain malignancy (1,188 genes) (Fig. 10, Supplement B: **S10A,B**)  Supplement B Part 2
Genes (135): ABCA4 ACTR3C AKR1B10 ALOX12 ANP32A ARLN ATP5MG CCDC62 CCL26 CCL4 CCNE2 CD177 CEP15 CFAP418 CIAO2A CLU COL2A1 COX6C COX7A2 CRIPT CSH1 CYTIP DBF4 DCUN1D5 DPY19L2 EIF4A2 EIF4B ENSA EPCAM ERAP1 ERI2 ERRFI1 FABP4 FAM47E FBXO9 FBXW10B FOXQ1 GLYATL2 GTF3C6 H2AZ2 HEBP1 HEY2 HINT3 HLA-A HLA-B HLA-C HMGN5 IGSF9B IRAK4 JPT1 KITLG KLF11 LAMTOR5 LRRC8B LYZL2 LZIC MRPL47 NDUFA1 NDUFAF1 NDUFAF4 NDUFB4 NDUFB6 NDUFS5 NEDD8 NEK10 NFIL3 NFKB1 NLRP1 NLRP10 NOD2 NPIPB15 NPIPB3 NUDCD2 OR13H1 OR2L8 OR4N4 OR5H14 OXT P2RX7 PABIR1 PAICS PDE8A PGAM5 PGLYRP2 PIGW PMAIP1 PRMT5 PSG1 PSMB6 RABGGTB RBM8A RDH10 RNF185 RPL22 RPL22L1 RPS12 RPS13 RPS25 RPS28 S100A10 SEC11C SKA2 SLC25A15 SMARCE1 SRRD SUMO3 TAS2R20 TAX1BP3 TCEAL3 TCEAL8 TGFB1 TIMM8A TIMM9 TIRAP TLR9 TMEM229B TREX1 TSLP TSPYL1 UBE2M UBE2Q2 UBXN2B UGT2B7 ULBP1 UQCRH UTS2B VRK2 WNK1 XIAP ZBED8 ZNF221 ZNF257 ZNF267 ZNF32 ZNF705A

Column: 41598_2017_10675_MOESM4_ESM.xlsx-Table_S6-Unnamed_20
Caption: genes, motor disease (162 genes), and brain malignancy (1,188 genes) (Fig. 10, Supplement B: **S10A,B**)  Supplement B Part 2
Genes (68): AADACL3 ABCA4 ACTR3C ADAM21 ADGRF5 AKR1B10 ALOX12 C1QL2 CD209 CFAP418 CLEC12A CLU COL2A1 CRCT1 CT55 DLGAP5 EIF4A2 ERAP1 FBXO9 FBXW10B FOS FOXK2 FOXQ1 FXR1 GABRE GALNT8 GJB5 GPR15LG HBG1 HBG2 HLA-A HLA-B HLA-C IGBP1 IGLON5 IGSF9B IRAK4 LYZL1 NFKB1 NLRP1 NOD2 NUDCD2 OPN1LW OR10H5 OR13H1 OR51C1 OR5M8 OXT P2RX7 P2RY8 PGLYRP2 PLG PRMT5 PRR32 PTTG1 ROCK1 SDAD1 SEC14L4 SMARCE1 TGFB1 TIRAP TLR9 TREX1 UGT2B7 VWC2L WNK1 ZNF831 ZSCAN5B

Column: 41598_2017_10675_MOESM4_ESM.xlsx-Table_S6-Unnamed_25
Caption: genes, motor disease (162 genes), and brain malignancy (1,188 genes) (Fig. 10, Supplement B: **S10A,B**)  Supplement B Part 2
Genes (195): AADACL3 ABCA4 ABTB3 ACTR3C ADAM21 ADGRF5 AKR1B10 ALOX12 ANP32A ARLN ATP5MG ATXN2L C1QL2 CCDC62 CCL26 CCL4 CCNE2 CD177 CD209 CEP15 CFAP418 CIAO2A CLEC12A CLU COL2A1 COX6C COX7A2 CRCT1 CRIPT CSH1 CT55 CYP4A11 CYTIP DBF4 DCUN1D5 DEFB129 DLGAP5 DNAH14 DPY19L2 EIF4A2 EIF4B ENSA EPCAM ERAP1 ERI2 ERRFI1 FABP4 FAM47E FBXO9 FBXW10 FBXW10B FOS FOXK2 FOXQ1 FXR1 GABRE GALNT8 GJB5 GLYATL2 GPR15LG GTF3C6 H2AZ2 HBG1 HBG2 HEBP1 HEY2 HINT3 HLA-A HLA-B HLA-C HMGN5 HSD3B1 IGBP1 IGLON5 IGSF9B IRAK4 JPT1 KITLG KLF11 KLRK1 LAMTOR5 LRRC8B LYZL1 LYZL2 LZIC MEIG1 MMP1 MRPL47 NANOGP8 NDUFA1 NDUFAF1 NDUFAF4 NDUFB4 NDUFB6 NDUFS5 NEDD8 NEK10 NFIL3 NFKB1 NLRP1 NLRP10 NOD2 NPC2 NPIPB15 NPIPB3 NUDCD2 OPN1LW OR10H5 OR13H1 OR2L8 OR2T7 OR4L1 OR4M2 OR4N4 OR51C1 OR5H14 OR5J2 OR5M8 OR7D4 OTC OXT P2RX7 P2RY8 PABIR1 PAICS PDE8A PGAM5 PGLYRP2 PIGW PLA2G10 PLG PMAIP1 PODNL1 PRMT5 PRR32 PSG1 PSMB6 PSPH PTTG1 RABGGTB RBM8A RDH10 RNF185 ROCK1 RPL22 RPL22L1 RPS12 RPS13 RPS25 RPS28 S100A10 SDAD1 SEC11C SEC14L4 SIT1 SKA2 SLC25A15 SLC9B1 SMARCE1 SRRD SUMO3 TAS2R20 TAX1BP3 TCEAL3 TCEAL8 TGFB1 TIMM8A TIMM9 TIRAP TLR9 TMEM229B TREX1 TRIM51 TSLP TSPYL1 UBE2M UBE2Q2 UBXN2B UGT2B7 ULBP1 UQCRH UTS2B VRK2 VWC2L WNK1 XIAP ZBED8 ZNF221 ZNF257 ZNF267 ZNF32 ZNF705A ZNF814 ZNF831 ZSCAN5B

Column: 41598_2017_10675_MOESM4_ESM.xlsx-Table_S6-Unnamed_30
Caption: genes, motor disease (162 genes), and brain malignancy (1,188 genes) (Fig. 10, Supplement B: **S10A,B**)  Supplement B Part 2
Genes (212): ABCA4 ACSS1 ACTA1 ACTC1 ACVR1C ADAP2 ADGRL3 ADORA2A ADRA1D AGT AIF1L ALOX12 ANKRD36 APCDD1L APOBEC3B ARNT2 ATG9B B3GNT4 BIRC5 BMP4 BRME1 C2orf72 CACNB4 CAMK1D CAMK1G CCL26 CCL28 CCNE2 CDC20 CDKN3 CFAP44 CHAC1 CISH CLDN11 CLMN CLU COL14A1 COL22A1 COL2A1 COL4A4 CPA4 CRISPLD2 CX3CL1 CYP1B1 DERL3 DIO2 DKK2 DLGAP5 E2F7 ENTREP2 EPHA5 ERAP1 ERG F2RL2 FABP4 FBLN7 FOXM1 FOXQ1 G0S2 GALNT18 GBP4 GGT5 GLI1 GLYCTK GPC6 GPX1 HLA-A HLA-B HLA-C HMCN1 HRH1 HS3ST1 IFI27 IFITM2 IGFBP5 IGFN1 IL6 IL7R INHBE IQSEC3 IRAK4 ISM2 ITGA2 ITPR3 JAM2 KCNA1 KCNJ2 KCNK15 KCNQ5 KCNT2 KCTD12 KCTD16 KIF20A KIF2C KISS1 KLF11 KLF4 KRT15 KRT16 KRTAP4-9 LRAT LRRC8B LY6K LYPD5 MARCKSL1 MEX3B MMAB MMP1 MMRN2 MPP4 MRPL53 MS4A4A MSR1 MT3 MX1 N4BP2L1 NALF1 NDRG4 NFKB1 NHEJ1 NIBAN1 NLRP1 NOD2 NQO1 NR1D1 NRGN NRP2 NTN1 NTRK3 OIP5 OLFML2A OLFML3 OPCML OSBPL6 OXT P2RX5 P2RX7 PADI2 PAQR4 PCDHB10 PCK2 PCOLCE PCSK9 PDE4C PDF PEX39 PGLYRP2 PGM5 PIMREG PIPOX PLK1 POSTN PPP2R2B PROCR PRRG4 PSAT1 PSCA PTTG1 RAB27B RAB4B RAC2 RAMP1 RBAK RERG RFLNA RIPOR3 RORA RPL41 SCN11A SCUBE3 SDF2L1 SERPINB7 SERPINE2 SERPING1 SIK1 SLC1A4 SLC38A1 SLC38A11 SMAD9 SNCG SORBS1 ST8SIA1 STK38L STMN3 SULF1 SULT1A4 SYNE2 TBX19 TFR2 TGFB1 THBD THEMIS TIRAP TK1 TLE2 TLL2 TLR9 TMEM140 TMEM88 TNC TNFRSF6B TPD52 TREX1 TROAP TSPAN2 TUBA3C TUBA3D VCAM1 VCAN VLDLR YPEL1 ZNF367

Column: 41598_2017_10675_MOESM4_ESM.xlsx-Table_S6-Unnamed_35
Caption: genes, motor disease (162 genes), and brain malignancy (1,188 genes) (Fig. 10, Supplement B: **S10A,B**)  Supplement B Part 2
Genes (916): A2M AADAT ABAT ABCA4 ABCA8 ABCG2 ABHD3 ABLIM1 ACAN ACOX2 ACTA1 ACTC1 ADAM22 ADAMTS10 ADAMTS14 ADAMTS4 ADAMTS9 ADAP2 ADCY1 ADCY3 ADGRA3 ADGRL2 ADM2 ADORA2A ADRA2C AGPAT5 AJAP1 AKAP1 AKR1C1 ALDH1A3 ALDH2 ALOX12 ANGPTL4 ANK1 ANKLE1 ANKRD13B ANKRD18B ANP32B AOX1 AP3B2 APCDD1L APLN APOE AREG ARFGEF3 ARG2 ARHGAP20 ARHGAP6 ARHGEF16 ARHGEF26 ARHGEF3 ARL4A ARSI AS3MT ASF1B ASNS ASRGL1 ATAD2 ATF3 ATG9B ATP1B1 ATP1B2 ATP2A3 ATP6V1G2 B3GNT5 B4GALNT1 BAIAP2L2 BARD1 BATF3 BCL2 BCL2L11 BEGAIN BEND3 BHLHE40 BHMT BIRC3 BLTP3A BMAL2 BMP4 BMP6 BMPR1B BRCA1 BRCA2 BRI3BP BRME1 BRSK2 BSN BST2 BTG1 BTG3 C11orf87 C11orf96 C17orf58 C1QL1 C1QTNF1 C1QTNF2 C1orf21 C2CD4C C2orf72 C5 CA13 CABLES1 CACHD1 CALCRL CAMK4 CAPS CARD9 CARHSP1 CASKIN1 CASP2 CBLB CBX2 CCDC102B CCDC138 CCDC14 CCDC74B CCL11 CCL2 CCL20 CCL26 CCL28 CCL5 CCND2 CCNE1 CCNE2 CD274 CD83 CDC25A CDC6 CDC7 CDCA7 CDH2 CDH24 CDHR1 CDK14 CDK15 CDK2 CDKN2B CDT1 CDX1 CEACAM19 CEBPG CENPK CENPU CENPV CEP15 CFAP20DC CH25H CHAC1 CHAC2 CHAF1B CHDH CHRNA5 CHRNA7 CHST10 CHST15 CISH CITED4 CKB CLCN5 CLMB CLMN CLMP CLN6 CLSPN CLU CMKLR1 CNIH2 COCH COL14A1 COL22A1 COL2A1 COL4A4 COL6A3 COLEC12 COLQ CPA4 CRACR2B CRLF1 CSGALNACT1 CSPG5 CST2 CTF1 CTH CTSV CXCL1 CXCL16 CXCL5 CXCL6 CXCL8 CYP1B1 CYP26B1 CYRIA CYS1 CYTIP CYYR1 DACT1 DAPK1 DCDC2 DCLRE1B DCSTAMP DCTPP1 DDN DEK DEMA1 DENND2A DENND2D DERL3 DGKB DGKH DHRS13 DHRS3 DIO2 DIPK2A DLX1 DMC1 DMPK DNAH8 DNAJC9 DOK1 DONSON DSCC1 DSN1 DTL E2F1 E2F7 EAF2 EDN1 EDNRB EEPD1 EFNA5 EGF EGR1 EGR2 EGR3 EGR4 EIF4EBP1 ELANE ELOVL2 ELOVL5 ELOVL7 EMILIN2 EMP2 ENC1 ENO2 ENO3 ENTREP2 EPHX1 EPHX4 EPOP ERAP1 EREG ERG ERRFI1 ESM1 ESPNL ETS2 EXOSC8 EXPH5 EXTL1 EZH2 EZR F2RL1 F2RL2 FAAP24 FABP4 FABP5 FAM111B FAM117A FAM117B FAM161A FAM184A FAM241A FAM53A FAM81A FANCA FANCG FANCL FBLL1 FBLN7 FBXO5 FBXO6 FERMT1 FGFBP3 FGFR3 FKBP5 FLRT2 FLT1 FLT4 FOS FOXD2 FOXO1 FOXQ1 FRMD3 FRMD4B FZD2 FZD3 FZD4 FZD5 FZD8 FZD9 GALNT18 GAP43 GBP1 GCH1 GDF1 GFPT2 GGCT GJA5 GK GLI1 GLIS1 GMNN GNAO1 GPC6 GPR137C GPR150 GPR160 GPR161 GPR3 GPRIN1 GPT2 GRB10 GRIN2A GRM2 GUCY1A2 GUCY1B1 H2AC6 H3C1 H3C10 H3C3 H3C4 HAPLN3 HAS3 HCN3 HDAC5 HELLS HERC5 HES4 HES6 HEYL HHEX HIVEP3 HLA-A HLA-B HLA-C HMCN1 HMOX1 HNRNPAB HOMER1 HPDL HPSE HRCT1 HRH1 HS3ST1 HSD17B6 HSPA1L HSPB8 HTRA3 ICAM1 ICOSLG ID2 IFI27 IGFBP1 IGFBP3 IGFN1 IGSF10 IGSF3 IL11 IL12RB2 IL17D IL17RB IL17RD IL17RE IL21R IL27RA IL6 IMPA2 INHBE INSR IQCB1 IQSEC3 IRAK3 IRAK4 IRF2BPL IRF9 IRX3 IRX5 ISG20 ISM2 ISOC1 ITGA1 ITGA2 ITGA2B ITGA6 ITGB1BP2 ITPR3 ITPRIP ITPRIPL1 IVNS1ABP JAM2 JDP2 KALRN KCNA1 KCNC4 KCNG1 KCNK2 KCNQ5 KCNT2 KCTD12 KCTD14 KHK KIF1A KIF20A KIF5C KISS1 KISS1R KITLG KLF10 KLF11 KLF4 KLF5 KLHL13 KLHL23 KLHL30 KMO KMT5B KREMEN1 KREMEN2 KRT16 KRTAP1-5 KRTAP2-1 KRTAP4-9 L2HGDH LAIR1 LAMA1 LAMC2 LCP1 LDAF1 LDHD LEF1 LEP LHFPL2 LMNB1 LMNTD1 LMO4 LOXL4 LPCAT3 LRATD2 LRFN4 LRP11 LRP8 LRRC8B LRRC8C LRRCC1 LRRN3 LTBP1 LXN LY6K LYPD5 LYPD6 MALL MAMDC4 MAN1C1 MANEAL MAP2K3 MAP3K8 MARCKSL1 MARK1 MASP1 MBNL3 MCM10 MCM2 MCM3 MCM4 MCM6 MCM7 MCUB MELTF MEOX1 MEOX2 MEST MEX3B MFAP5 MKX MMAB MMD MME MMP11 MMP16 MMRN2 MOCOS MPP4 MRPL53 MSH2 MSH6 MSTN MT1E MT1F MT3 MTAP MTHFD2 MTURN MXRA8 MYB MYBL1 MYBL2 MYH11 MYO19 N4BP3 NAALADL1 NALF1 NAMPT NAP1L3 NASP NAV2 NCOA7 NDRG1 NDRG4 NECAB1 NECTIN1 NEMP1 NEMP2 NETO2 NFATC1 NFATC2 NFIB NFKB1 NFKBIA NHSL1 NHSL3 NIBAN1 NKX3-1 NLRP1 NOD1 NOD2 NOP56 NOS2 NPAS4 NPAT NPTX2 NR2C2AP NR3C2 NR4A1 NR4A2 NR5A2 NRCAM NRGN NRP2 NRXN2 NT5M NTN1 NTNG1 NTRK3 NUDT8 NUP210 NXT1 OAS3 OASL OGFRL1 OLFM1 OLFML1 OLFML2A OLFML2B OLFML3 OLR1 OPCML OSBPL6 OSR1 OTULINL OXT P2RX7 P4HA3 PABPC4L PALM2AKAP2 PAQR4 PARD6A PARM1 PASK PCBP3 PCK2 PCLAF PCNA PCOLCE2 PCSK9 PDE4B PDE4C PDE4D PDE7A PDK4 PDLIM3 PEG10 PER3 PEX11G PGLYRP2 PGM5 PHGDH PIK3IP1 PIK3R3 PIM1 PITPNC1 PITX1 PKIA PKLR PKMYT1 PLAT PLCE1 PLCH2 PLCL1 PLPP7 PLSCR4 PLXNA2 PLXNA4 PMAIP1 PMP22 PNP POLA1 POLD3 POLD4 POLE POLE2 POPDC1 POSTN POTEI POU6F1 PPARG PPAT PPM1E PPM1H PPP1R14C PPP2R2B PRC1 PRIM1 PROCA1 PRPS2 PRR16 PRR19 PRRG4 PRRT1 PSAT1 PSCA PSIP1 PSMC3IP PSMG1 PSPH PTGER3 PTGS2 PTHLH PTPN3 PTPRB PTPRO PYGO1 PYROXD2 RAB15 RAB27A RAB30 RABGEF1 RACGAP1 RAD51 RAD9B RADIL RAG1 RAMP1 RAPGEF5 RAPH1 RASA4B RASD1 RASD2 RASGRP3 RASL11B RBBP8 RCAN2 RDH10 RDH5 RELB RELL1 RERG RETREG1 RFC2 RFC4 RFLNA RFX2 RFXAP RGN RGS16 RGS2 RGS7BP RHEBL1 RHOU RIBC2 RIMS2 RIN2 RMI1 RMI2 RNF138 RNF144A RNF157 RNF19B ROR1 RORA RPL10L RPP25 RPS6KA5 RPS6KL1 RRM2 RTL3 RUNDC3B RUNX3 RXFP1 S100A9 S1PR3 SAC3D1 SAMD1 SAMD5 SATB1 SCARA3 SCLY SCN11A SCUBE2 SCUBE3 SDC4 SEL1L3 SELPLG SEMA6A SEMA7A SERPINB7 SERPINE2 SESN2 SETBP1 SFI1 SGCD SH2D2A SH2D4A SH3PXD2B SH3TC2 SHISA2 SIAH1 SIDT1 SLBP SLC16A1 SLC16A6 SLC1A4 SLC1A5 SLC25A19 SLC25A29 SLC25A35 SLC2A12 SLC2A4 SLC30A1 SLC31A2 SLC38A1 SLC39A8 SLC3A2 SLC43A1 SLC43A3 SLC44A1 SLC47A1 SLC6A15 SLC6A17 SLC6A9 SLC7A11 SLC7A2 SLC7A5 SLCO2A1 SLCO4A1 SLFN11 SLFN13 SLIT2 SMAD6 SMAD9 SMOC1 SNCA SNCG SOD2 SORBS1 SOX4 SP4 SPAG1 SPATA13 SPDYA SPINT1 SPIRE2 SPRED3 SPTBN2 SPTBN5 SRP19 SRSF12 SSX2IP ST6GAL1 ST6GAL2 ST6GALNAC2 ST8SIA1 STAT5A STEAP1 STK26 STRA6 STUM STX11 STXBP6 SULF1 SVEP1 SYBU SYNE2 SYTL3 TAF4B TBX19 TCF19 TCIM TCP11L2 TEK TENT5B TEX15 TFAP2A TFAP4 TFPI2 TFR2 TFRC TGFB1 TGFB3 TGIF1 TGIF2 TGM2 THBD THEMIS THEMIS2 THRB TIFA TIMP3 TIPIN TIRAP TLCD1 TLCD3A TLE2 TLL2 TLR9 TMC6 TMEM100 TMEM150A TMEM151A TMEM201 TMEM221 TMEM40 TMEM42 TMEM62 TMPO TMT1B TMTC1 TMTC2 TMTC4 TNC TNFAIP3 TNFAIP6 TNFAIP8 TNFRSF19 TNFRSF21 TNFSF15 TNFSF9 TPD52 TPPP TRAF1 TREH TREX1 TRIB1 TRIB3 TRIM47 TRIP6 TRPA1 TRPV2 TRPV4 TSLP TTC39C TUBA3C TUBA3D TUBA4A TUBB2B TXNIP TXNRD1 TYMS TYRO3 ULBP1 UPP1 UQCC3 USP1 USP28 USP37 USP9Y VASH1 VASH2 VCAM1 VCAN VGF VLDLR VSIG10 VTN WDHD1 WDR17 WDR76 WNT9A XYLB XYLT1 YPEL1 ZC3H12C ZCWPW1 ZDHHC14 ZFPM2 ZNF214 ZNF365 ZNF367 ZNF488 ZNF671 ZNF724 ZNF732 ZNG1F ZNRF2 ZNRF3 ZSCAN30

Column: 41598_2017_10675_MOESM4_ESM.xlsx-Table_S6-Unnamed_40
Caption: genes, motor disease (162 genes), and brain malignancy (1,188 genes) (Fig. 10, Supplement B: **S10A,B**)  Supplement B Part 2
Genes (597): ABCA4 ABCB1 ABCG2 ABLIM2 ACOX2 ACTA1 ACTC1 ACVR1C ADAMTS14 ADAMTSL1 ADAMTSL4 ADAP2 ADGRA2 ADGRL2 ADM2 ADRA1D ADRA2C AFAP1L2 AGPAT5 AIF1L AJAP1 AKR1C1 ALDH1A3 ALOX12 ANGPTL2 ANGPTL4 ANK3 ANKLE1 ANKRD13B AOX1 AP3B2 APLN APOBEC3F APOBEC3G APOL1 APOL3 AR AREG ARFGEF3 ARG2 ARHGDIB ASNS ATF3 ATG9B ATP13A2 ATP1B2 ATP6V1G2 ATP8A1 BATF3 BEND3 BHLHE40 BHMT BIRC3 BMAL2 BMP4 BMP6 BMPER BRME1 BRSK2 C17orf58 C1QTNF1 C1QTNF2 C1QTNF6 C1R C1orf54 C2orf72 CAB39L CACHD1 CACNB4 CADM4 CALCRL CAMK1G CAPS2 CATSPER1 CBX2 CCDC102B CCL2 CCL20 CCL26 CCND2 CCNE1 CCNE2 CCRL2 CD274 CD4 CD82 CDC25A CDC42EP5 CDCA7 CDH2 CDT1 CELSR1 CFAP20DC CH25H CHAC1 CHAC2 CHAF1B CHAT CHRNA5 CISH CLEC3B CLMP CLSPN CLU CNGA3 CNIH2 CNKSR3 CNN2 COCH COL22A1 COL25A1 COL2A1 COL4A4 CREB5 CSPG5 CTSV CXCL1 CXCL6 CXCL8 CYP1B1 CYP27B1 CYRIA CYS1 CYTIP DAAM2 DCDC2 DDN DERL3 DGKB DGKI DHRS13 DHRS3 DIO2 DKK2 DLGAP1 DMPK DNASE1L1 DOLK DONSON DUOX2 E2F7 ECM2 EFEMP1 EGR1 EGR2 EGR3 ELAPOR2 ENC1 ENO3 ENTREP2 EPHB6 EPOP ERAP1 EREG ERG ERMN ESAM ESM1 ESPNL ETS2 EXOSC8 EXTL1 EZH2 EZR F2R F2RL2 F3 FABP4 FABP5 FAM111B FAM131B FAM13C FAM161A FAM184A FAM81A FANCL FBXO6 FNDC1 FOS FOXA1 FOXQ1 FRMD4B FXR1 FZD2 G0S2 GAL GALNT17 GALNT18 GAP43 GATA6 GBP1 GCH1 GCNT4 GDF6 GFPT2 GGT5 GJA5 GLI1 GLT8D2 GNG7 GPR162 GPR68 GPRC5B GPSM3 GPT2 GXYLT2 H3C1 H3C10 H3C3 H3C4 HAS3 HDAC5 HELLS HEPH HERC5 HES4 HES6 HEYL HHIP HLA-A HLA-B HLA-C HMCN1 HOPX HPDL HPSE HRCT1 HRH1 HS3ST1 HSPA1L HSPB6 ICAM1 ID2 IFI44L IFITM2 IFITM3 IFNAR2 IGFBP5 IGFN1 IL27RA IL34 IL6 IL6R IMPA2 INHBE IQSEC2 IQSEC3 IRAK4 IRF9 ITGA10 ITGA2 ITGA7 ITGB1BP2 ITIH3 ITPR3 IVNS1ABP JAK3 JAM2 JDP2 KALRN KCNC4 KCNQ5 KCTD12 KHK KIF1A KLF11 KLF4 KLF5 KLHL30 KREMEN2 KRT14 KRT16 KRT18 KRT9 KRTAP1-5 KRTAP4-9 LDB3 LDHD LEP LHFPL2 LIN7B LOX LRP4 LRP8 LRRC17 LRRC8B LRRC8C LRRN3 LRRN4 LY6G5B LY6K LYPD6 LYPD6B MAF MANEAL MAOA MAP2 MAP3K8 MARCKSL1 MCM3 MEST MFAP5 MGAT3 MMAB MMP16 MMP19 MMP2 MOCOS MRPL53 MS4A4A MSH6 MSTN MT1E MT1F MT3 MTAP MXRA5 MXRA8 MYB MYH2 MYLIP MYLK MYO18A MYO19 MYOM1 N4BP3 NALF1 NAV2 NDP NDRG4 NEB NFIB NFKB1 NFKBIA NIBAN1 NLRP1 NOD2 NOP56 NOS2 NQO1 NR2C2AP NR3C2 NR4A1 NR4A2 NRCAM NRG2 NRP2 NRXN2 NTN1 NTRK3 OAS2 OLFML1 OLFML2A OLFML2B OLFML3 OLR1 OPCML OR2W3 OSBPL6 OXT P2RX5 P2RX7 PADI2 PAMR1 PAQR4 PASK PBX1 PCK2 PCOLCE PCSK9 PDXP PEAR1 PEG10 PGF PGLYRP2 PHGDH PIK3IP1 PIM1 PITX1 PKLR PKP1 PLAAT4 PLAC9 PLAT PLCH2 PLEKHB1 PMAIP1 PMP22 POLD4 POLE2 POSTN POTEI PPARG PPAT PPM1E PPP2R2B PRELP PREX1 PRG4 PRPS2 PRRG4 PSAT1 PSCA PTCH1 PTGIR PTGS2 PTHLH PTPRB PURG PYGM RAB30 RAB37 RAC2 RAD9B RAG1 RAMP1 RAPGEF5 RAPH1 RASA4 RASD1 RASGRP1 RASGRP2 RASGRP3 RBBP8 RCAN2 RDH10 RDH5 RELB RERG RETREG1 RFLNA RGN RGS14 RGS16 RGS2 RGS5 RIPOR2 ROR1 RORA RPL10L RPP25 RPSA2 RRAGD RTL3 RTL9 RUNX1 RXFP1 S100A4 S1PR3 SAMD1 SATB1 SCG2 SCLY SCUBE3 SDC4 SEC16B SELENBP1 SEMA6D SEMA7A SERPINA9 SERPINB2 SERPINB7 SERPINE2 SERTAD4 SH2D4A SH3RF2 SHANK1 SHISA2 SHROOM2 SIGLEC15 SLC16A6 SLC1A4 SLC20A1 SLC25A19 SLC2A12 SLC30A1 SLC37A1 SLC38A1 SLC38A11 SLC3A2 SLC40A1 SLC6A9 SLC7A11 SLC7A2 SLC7A5 SLCO2A1 SLCO4A1 SLFN11 SLFN13 SMAD9 SNCG SORBS1 SOX13 SPINT1 SPNS2 SPTBN2 SRSF12 ST6GALNAC2 ST6GALNAC5 STAT5A STING1 STRA6 SULF1 SULT1A1 SUSD2 SVEP1 SYNE2 SYNPO SYTL5 TAF4B TBX19 TBXA2R TCEA3 TENT5B TEX15 TFAP2A TFAP4 TFR2 TFRC TGFB1 THBD THEMIS TIFA TIMP3 TIPIN TIRAP TLCD3A TLE2 TLL2 TLR9 TM4SF1 TM4SF4 TMC4 TMC6 TMEM100 TMEM119 TMEM130 TMEM132B TMEM201 TMEM217 TMEM42 TMT1A TMT1B TNC TNFAIP3 TNFAIP6 TNFAIP8 TNFRSF11B TNFRSF1B TNFRSF21 TNFSF9 TNS2 TP73 TPD52 TRAF1 TREX1 TRIB1 TRIB3 TRMT9B TRPA1 TRPV2 TSLP TSPAN1 TUBA3C TUBA3D TUBA4A TUBA8 TUBB1 TXNIP UACA ULBP1 UNC5C USH1C USP1 USP37 VASH2 VCAM1 VCAN VGF VLDLR WBP1 WDR76 WFDC1 WNT9A ZFHX2 ZNF182 ZNF296 ZNF365 ZNF367 ZNF385A ZNF468 ZNF587 ZNF664 ZNF703 ZNF732 ZNF90 ZNRF3
